Paper: PMC9530845
Source: Rummagene, which extracts columns of genes from supplementary tables. Genes are given as human symbols even where the study used another organism, and not in the table's order.

Column: main.nxml--Clone
Caption: using PROFILase hot start DNA polymerase, according to manufacturer’s protocol, and primers listed in **Table 8**  Primers used for IDAA of genetically modified HEK293A clonesPRKCAPRKCBPRKCGPRKCDPRKCEPRKCHPRKCQ
Genes (5): PRKCB PRKCE PRKCG PRKCH PRKCQ

Column: main.nxml--Locus; main.nxml--Gene
Genes (7): PRKCA PRKCB PRKCD PRKCE PRKCG PRKCH PRKCQ
